Paper: PMC9199153 (part 1 of 3)
Source: Rummagene, which extracts columns of genes from supplementary tables. Genes are given as human symbols even where the study used another organism, and not in the table's order.

Column: 13041_2022_940_MOESM11_ESM.xlsx-metabolism-Unnamed_0; 13041_2022_940_MOESM11_ESM.xlsx-metabolism-Unnamed_1
Caption: translational regulation in our dataset are different from those reported by Rodrigues et al. [**11**]  Additional file 11: Table S4. Translation efficiency of the translation-regulated genes found in our dataset in comparison with published data with cells in different stages of differentiation
Genes (25): ACO2, ALDH4A1, ALDOA, ALDOC, ARG2, CS, ENO2, FH, GLUL, GOT1, GOT2, GPI, IDH2, IDH3G, LDHA, MDH1, MDH2, OAT, OGDH, PGAM1, PGK1, PKM, SDHC, SDHD, SRM

Column: 13041_2022_940_MOESM11_ESM.xlsx-synapse-Unnamed_0; 13041_2022_940_MOESM11_ESM.xlsx-synapse-Unnamed_1
Genes (509): ABHD17A, ABHD17B, ABI1, ABLIM3, ACHE, ACTB, ACTC1, ADAM22, ADD2, ADGRB3, ADGRL1, ADGRL2, AKAP7, AKAP9, ALDOC, AMPH, ANKS1B, ANXA5, AP2B1, AP3D1, APBA1, APBB1, APOE, ARF1, ARF4, ARF6, ARHGAP44, ARHGEF9, ARL6IP5, ARL8B, ATAD1, ATP1A3, ATP2B1, ATP2B3, ATP6V0C, ATP6V0D1, ATP6V1B2, ATP6V1C1, ATP6V1D, ATP6V1E1, ATP6V1F, ATP6V1G1, ATP6V1G2, ATP8A1, AURKA, BAIAP2, BAIAP3, BCAN, BCL11A, BDNF, BSN, BTBD9, C1QBP, C1QL1, CACNA1A, CACNA1B, CACNA1C, CACNA1D, CACNA1E, CACNA2D1, CACNB1, CACNB2, CACNB4, CADM1, CADM3, CALB2, CALD1, CALY, CAMK2A, CAMK2B, CAMK4, CAMKV, CAPZB, CASK, CASKIN1, CBLN2, CDC42, CDH11, CDH2, CDH6, CDH8, CDK5R1, CDKL5, CFL1, CHD4, CHMP2B, CHRM3, CHRNA4, CHRNA5, CHRNB1, CHRNB2, CLCN3, CLSTN2, CLSTN3, CLTB, CLU, CNIH2, CNN3, CNR1, CNTN1, CNTN5, CNTNAP4, CORO1A, CPEB3, CPEB4, CPLX1, CPLX2, CRIPT, CRKL, CRTC1, CSNK2B, CSPG5, CTNNA2, CTNNB1, CYTH1, DACT1, DBN1, DGKI, DICER1, DLG1, DLG2, DLG4, DLGAP4, DMD, DMXL2, DNAJB1, DNAJC5, DNAJC6, DNM1, DNM3, DOC2A, DOC2B, DOCK1, DOCK7, DPYSL2, DPYSL3, DROSHA, DTNBP1, DYNLL2, EEF1A2, EFNA5, EFNB1, EFNB2, EIF3A, EIF4A3, EIF4E, EIF4G2, EIF5A, ELAVL2, ELAVL4, EPHA4, EPHA7, EPHB1, ERBB2, ERBIN, EXOC2, FARP1, FBXO2, FEZ1, FILIP1, FLNA, FLRT3, FMR1, FRRS1L, FXYD6, FYN, FZD1, FZD9, GABBR1, GABBR2, GABRA2, GABRA3, GABRB1, GABRB3, GABRG2, GAD1, GAD2, GAP43, GLRA2, GPC6, GPM6A, GRIA1, GRIA2, GRIA3, GRIA4, GRID1, GRID2, GRIK1, GRIK2, GRIK3, GRIK5, GRIN1, GRIN2B, GRIN2D, GRIN3A, GRIPAP1, GRM1, GRM3, GRN, GUCY1A1, GUCY1B1, HIP1R, HNRNPA3, HNRNPH2, HNRNPM, HOMER1, HOMER3, HRAS, IGF1R, IL1RAP, IL1RAPL1, INA, IQSEC2, IQSEC3, ITGA3, ITGA5, ITGB1, ITGB5, ITPR1, KALRN, KCNA4, KCNAB2, KCNB1, KCNC1, KCNC3, KCNC4, KCND2, KCNJ8, KCNJ9, KCNQ5, KIF5A, L1CAM, LAMA4, LAMA5, LAMB2, LAMC1, LAMP1, LGI1, LHFPL4, LIN7A, LIN7C, LRFN5, LRRC4C, LRRC7, LRRTM1, LRRTM2, LZTS3, MAGI3, MAP2K1, MAPK1, MAPK14, MARCKSL1, MDGA1, MDGA2, MECP2, MPDZ, MPP2, MYO5A, MYO6, NAPA, NAPB, NAPG, NBEA, NCAM1, NCAN, NCSTN, NDRG1, NDRG2, NECTIN3, NEFL, NEFM, NGDN, NLGN1, NLGN4X, NOS1AP, NPTN, NPTX1, NPTXR, NR3C2, NRCAM, NRG3, NRGN, NRN1, NRP1, NRXN3, NSF, NSG1, NTNG1, NTNG2, NTRK2, OLFM1, OPHN1, OPRM1, PABPC1, PACSIN1, PACSIN2, PAK3, PAK5, PARN, PCDH17, PCDH8, PCLO, PHB1, PLCB1, PLCB3, PLCB4, PLCG1, PLPPR4, PLXNA4, PLXNC1, PLXND1, PNKD, PPFIA1, PPFIA3, PPFIA4, PPFIBP2, PPP1R9A, PPP1R9B, PPP2R1A, PPP2R1B, PPP3CA, PPP3R1, PRKACA, PRKAR1B, PRKAR2A, PRKAR2B, PRKCA, PRKCG, PRKN, PRRT1, PRRT2, PSD, PSD2, PSENEN, PTN, PTPRO, PTPRZ1, QKI, RAB10, RAB11B, RAB14, RAB18, RAB1A, RAB1B, RAB27B, RAB2A, RAB33B, RAB35, RAB3A, RAB3B, RAB3C, RAB5C, RAB6A, RAB6B, RAB7A, RAC1, RAC3, RAP1B, RAPGEF4, RGS7, RGS7BP, RGS9, RHOA, RIMBP2, RIMS1, RIMS2, RIMS4, RNF10, RNF19A, RNF216, RPL13A, RPL15, RPL21, RPL28, RPL29, RPL3, RPL31, RPL34, RPL5, RPL8, RPLP0, RPS10, RPS12, RPS14, RPS16, RPS17, RPS2, RPS26, RPS28, RPS3, RPS3A, RPS6, RPS7, RTN3, RTN4, SCAMP1, SCAMP5, SCG2, SCN2A, SCN8A, SCRIB, SDCBP, SEC22B, SEPTIN11, SEPTIN3, SEPTIN5, SEPTIN6, SEPTIN7, SEPTIN8, SFPQ, SGIP1, SGTA, SH3GL2, SH3GL3, SHANK1, SHANK2, SIPA1L1, SKP1, SLC17A6, SLC17A8, SLC1A2, SLC29A1, SLC30A3, SLC6A1, SLC6A6, SLC8A1, SLC8A2, SLC8A3, SLITRK1, SLITRK2, SLITRK3, SLITRK4, SNAP25, SNAP91, SNAPIN, SORCS3, SORT1, SPARC, SPARCL1, SPTAN1, SPTBN1, SPTBN2, SRCIN1, STAU2, STX12, STX1A, STX1B, STX2, STX7, STXBP1, STXBP5, STXBP5L, SV2A, SVOP, SYDE1, SYDE2, SYN1, SYNGR1, SYNGR3, SYNJ1, SYNJ2, SYNPR, SYP, SYPL1, SYT1, SYT10, SYT11, SYT2, SYT3, SYT4, SYT5, SYT6, SYT7, TACC3, TANC1, TENM1, TENM3, TERF2, TMEM163, TNC, TNIK, TPD52, TRIM3, TRIM9, TRIO, TSC2, TTYH1, TUBA1A, TUBB, TUBB2B, UBA52, UBE3A, UNC13A, UNC13B, USP8, VAMP2, VAMP4, VCAN, VCP, VPS16, WASF2, WASF3, WNK1, WNT5A, WNT7A, YWHAE, YWHAG, YWHAH, YWHAQ

Column: 13041_2022_940_MOESM11_ESM.xlsx-cytoskeleton-Unnamed_0
Genes (1133): ABCA7, ABCC8, ABHD12, ABHD17A, ABHD17B, ABHD2, ABI1, ABLIM3, ACSL4, ACTA2, ACTB, ACTC1, ACTL6B, ACTN4, ACTR1A, ADA, ADAM22, ADCY2, ADCY5, ADCY6, ADCY9, ADCYAP1, ADGRB3, ADGRF1, ADGRG1, ADGRL1, ADGRL2, AHCY, AHI1, AIF1L, AJUBA, AK1, AK2, AK8, AKAP9, AKIRIN1, AKR1B1, ALCAM, ALS2, AMFR, ANK2, ANKMY2, ANKRD1, ANKS1B, ANKS3, ANKS6, ANLN, ANO6, ANOS1, ANTXR1, ANXA3, AP3D1, AP3M1, AP3M2, AP3S2, APBA1, APBB1, APC, APOE, APPL1, AQP11, AQP4, ARAP3, ARF1, ARF4, ARF6, ARHGAP24, ARHGAP33, ARHGAP4, ARHGAP44, ARHGEF4, ARL13B, ARL2BP, ARL6, ARL8A, ARL8B, ARMC2, ARPC4, ARSB, ASCL1, ASPM, ATAT1, ATCAY, ATF4, ATG14, ATG3, ATL1, ATP1A2, ATP1A3, ATP1B1, ATP1B2, ATP1B3, ATP2B1, ATP6V0D1, ATP6V1A, ATP6V1B2, ATP6V1D, ATP6V1E1, ATP8A2, ATXN10, ATXN1L, AURKA, AUTS2, B4GALT1, BAG3, BAIAP2, BASP1, BBIP1, BBOF1, BCAR1, BCAS3, BCL11A, BCL11B, BDNF, BICDL1, BLOC1S1, BLOC1S4, BLOC1S6, BLVRB, BMERB1, BMPR1A, BOC, BRINP1, BRINP2, BRK1, BRSK1, BRSK2, BSG, BSN, C1QL1, CA2, CABP4, CACNA1A, CACNA1B, CACNA1C, CACYBP, CAD, CADM2, CALB2, CALM1, CALM3, CAMK2A, CAMK2B, CAMK2N1, CAMSAP2, CAMSAP3, CAPN2, CAPRIN2, CAPZB, CARM1, CARMIL1, CARMIL2, CASC3, CASK, CATSPER2, CAV1, CCDC181, CCDC28B, CCDC40, CCDC66, CCDC88A, CCSAP, CD200, CD22, CD36, CD44, CDC14A, CDC20, CDC42, CDC42BPA, CDC42EP1, CDC42EP3, CDC42EP4, CDC50A, CDH11, CDH2, CDH4, CDH8, CDHR1, CDHR3, CDK1, CDK16, CDK20, CDK5R1, CDK5R2, CDK5RAP2, CDKL5, CECR2, CELSR2, CENPF, CEP128, CEP135, CEP152, CEP164, CEP170, CEP19, CEP250, CEP290, CEP295NL, CEP350, CEP41, CEP63, CEP70, CEP78, CEP83, CERS2, CETN3, CFAP20, CFAP251, CFAP36, CFAP43, CFAP44, CFAP69, CFAP70, CFL1, CHL1, CHRM3, CHRNA4, CHRNA5, CHRNB1, CHRNB2, CIB1, CILK1, CIMAP3, CLASP2, CLIC4, CLIP1, CLSTN2, CLSTN3, CLTB, CLU, CNGA3, CNGB1, CNIH2, CNN3, CNNM4, CNP, CNR1, CNTN1, CNTN3, CNTN4, CNTNAP2, CNTNAP4, CNTRL, COL3A1, COPG2, CORO1A, CORO1B, CPEB3, CPEB4, CPLANE1, CPLX1, CPLX2, CPNE5, CRABP2, CREB3L2, CRH, CRIPT, CRKL, CRMP1, CRTC1, CSMD3, CSNK2B, CSPG4, CSPG5, CST3, CTDSP1, CTNNA2, CTNNA3, CTNNB1, CTSV, CUL7, CUX2, CXADR, CXCR4, CYGB, CYLD, DAB2IP, DBN1, DCLK1, DCTN1, DCTN3, DCX, DDR1, DENND5A, DGKI, DGUOK, DHFR, DHX36, DICER1, DLG1, DLG2, DLG4, DMD, DMTN, DNAAF1, DNAAF11, DNAAF4, DNAAF5, DNAH11, DNAH2, DNAI4, DNAJB1, DNALI1, DNER, DNM1, DNM3, DOC2A, DOCK4, DOCK7, DOCK8, DOK4, DOK6, DPYSL2, DPYSL3, DPYSL4, DRAXIN, DRC2, DRC4, DRC9, DSCAM, DST, DTNBP1, DTX1, DVL2, DYNC1H1, DYNC1I1, DYNC1I2, DYNC2I1, DYNC2I2, DYNLL1, DYNLL2, DYNLRB1, DYNLT1, DZIP1, E2F4, EDNRB, EEA1, EEF1A1, EEF1A2, EFCAB7, EFNA4, EFNA5, EFNB1, EFNB2, EGFR, EGR2, EHD3, EIF2AK4, EIF4A3, EIF4E, EIF4G2, ELAVL4, ELFN1, ELOVL5, EMB, EMP1, EMP2, EMP3, ENAH, ENC1, ENKUR, ENO2, ENPP2, ENTR1, EPB41L3, EPB41L5, EPHA10, EPHA2, EPHA4, EPHA5, EPHA6, EPHA7, EPHB1, EPHB3, EPS8L2, ERBB2, ERCC6, EVC, EVI5L, EVL, EXOC7, EXOC8, EXT1, EYS, EZH2, FABP7, FAM107A, FAM161A, FAM161B, FAM168B, FARP1, FAT1, FBXO2, FBXW8, FCHSD2, FEZ1, FGD3, FGF13, FGFR1, FHOD1, FIG4, FKBP1B, FLNA, FLNB, FLRT3, FMN2, FMR1, FN1, FNBP1L, FOS, FOXO3, FOXO6, FRMD4B, FRY, FRYL, FSCN1, FSCN3, FUT9, FUZ, FYN, FZD1, FZD3, FZD9, G3BP1, GABARAP, GABARAPL1, GABBR1, GABBR2, GABRA2, GABRA3, GABRB1, GABRB3, GABRG2, GAD1, GAD2, GAK, GAP43, GBX2, GDI1, GDPD2, GFAP, GFRA1, GIGYF2, GJA1, GLE1, GLI2, GLI3, GLRA2, GLRX3, GLUL, GNAI2, GNAO1, GNG3, GOLGA4, GOPC, GOT1, GOT2, GPC2, GPI, GPM6A, GPM6B, GPR161, GPR22, GPRIN1, GRB10, GRIA1, GRIA2, GRIA3, GRIA4, GRID2, GRIK2, GRIK3, GRIK5, GRIN1, GRIN2B, GRIN3A, GRIPAP1, GRK4, GRM1, GRM2, GRM3, GRN, GSK3A, GSTM3, HAUS2, HAUS4, HCFC1, HCN3, HDAC1, HDAC6, HECW1, HECW2, HERC1, HES1, HES4, HHIP, HIP1R, HNRNPR, HOMER1, HOMER3, HOOK3, HRAS, HSP90AA1, HSPB1, HTR2C, HYCC1, ID1, ID2, IDH2, IFIT5, IFT20, IFT38, IFT54, IFT74, IFT81, IGF1R, IL1RAPL1, IL6ST, ILK, IMPACT, INA, INPP5F, INPP5K, IQCE, IQGAP1, ISLR2, ITGA3, ITGA5, ITGB1, ITSN2, JADE1, JAM2, JAM3, JCAD, JHY, JPH4, JUN, KALRN, KANK1, KAT2A, KCNA4, KCNAB2, KCNB1, KCNB2, KCNC1, KCNC3, KCNC4, KCND2, KCNIP1, KCNIP3, KCNJ10, KIAA0319, KIDINS220, KIF18A, KIF1C, KIF20B, KIF21B, KIF24, KIF27, KIF2A, KIF3B, KIF4A, KIF5A, KIFAP3, KITLG, KLC1, KLF7, KLHL1, KLHL2, KLHL20, KLHL24, KREMEN1, L1CAM, LAMA1, LAMA5, LAMB2, LAMP1, LAPTM4B, LCA5, LDLR, LDLRAP1, LGI1, LGMN, LHFPL4, LHX1, LHX9, LIMK1, LIN28A, LLGL1, LMTK3, LRP2, LRP8, LRRC49, LRRC4C, LRRTM1, LST1, LYPLA2, LZTS3, MACIR, MACO1, MAF1, MAGEE1, MANF, MAP1A, MAP1B, MAP1LC3B, MAP2, MAP2K1, MAP4, MAP4K4, MAPK1, MAPK6, MAPK8IP2, MAPRE1, MAPT, MARK3, MAST1, MCRS1, MDK, MDM2, MECP2, MEF2C, MEGF10, MEGF8, METRN, MICAL3, MICALL1, MICALL2, MINK1, MLC1, MLF1, MOK, MOV10, MPDZ, MPP2, MPST, MTCL1, MTMR2, MTMR9, MTPN, MTSS1, MTSS2, MTTP, MUL1, MYADM, MYH9, MYLK, MYO15A, MYO1C, MYO1E, MYO1G, MYO5A, MYO6, NCAM1, NCDN, NCF1, NCK1, NCMAP, NDE1, NDEL1, NDFIP1, NDN, NDRG2, NDRG4, NECTIN2, NECTIN3, NEDD1, NEDD9, NEFL, NEFM, NEGR1, NEK1, NEK2, NEURL1, NEXMIF, NEXN, NFASC, NFIB, NGDN, NHERF1, NLGN1, NLGN4X, NME1, NMNAT2, NMU, NOTCH2, NOTCH3, NPHP3, NPTN, NPTX1, NQO1, NR4A2, NRCAM, NREP, NRG3, NRGN, NRN1, NRP1, NRSN1, NRSN2, NRXN3, NSF, NSG1, NSG2, NTNG1, NTNG2, NTRK2, NUBP2, NUDCD3, NUP85, ODF2, ODF2L, OFD1, OLFM1, ONECUT1, ONECUT2, OPHN1, OPN3, OPRL1, OPRM1, OSBPL3, OTX2, P2RX4, P3H1, P4HB, PACRG, PACSIN1, PACSIN2, PAK3, PAK4, PALLD, PALM, PALMD, PARD3, PARD6A, PARP6, PARVA, PCDH8, PCLO, PCM1, PCNT, PCSK1, PCSK2, PDCL, PDE6D, PDLIM7, PDPK1, PDPN, PDZD7, PEX19, PEX6, PHACTR4, PHAX, PI4K2A, PIK3R1, PIP5K1B, PITPNM3, PKD2, PKM, PLA2G3, PLCB4, PLCG1, PLEKHA1, PLK4, PLP1, PLPPR4, PLPPR5, PLXNA4, PLXNC1, PLXND1, PMP22, POPDC1, POU4F1, POU4F2, PPP1R9A, PPP1R9B, PPP2R1A, PPP3CA, PRCD, PREX1, PREX2, PRKACA, PRKACB, PRKAR1B, PRKAR2A, PRKAR2B, PRKCA, PRKCG, PRKN, PRMT1, PRNP, PROM1, PRRT2, PRSS12, PRTG, PSD, PSD2, PSMC2, PTBP2, PTCH1, PTK7, PTN, PTPN11, PTPN13, PTPN23, PTPRM, PTPRN, PTPRO, PTPRZ1, PXN, QDPR, QRICH2, RAB10, RAB11FIP2, RAB27B, RAB34, RAB35, RAB39B, RAB3A, RABL2B, RAC1, RAC3, RACK1, RANBP1, RAP1GAP, RAP1GAP2, RASGRF1, RBFOX2, RBFOX3, RBM3, RCC2, RERE, REST, RFX3, RGS12, RGS17, RGS2, RGS8, RHOA, RHOC, RHOG, RHOQ, RIC3, RILPL1, RIMS1, RIMS2, RNF10, RNF157, ROBO1, ROBO2, ROBO3, ROCK1, RP2, RPGR, RPL28, RPS3, RPS6, RRM1, RRN3, RSPH1, RSPH3, RTN4, RTN4IP1, RTN4RL2, RTTN, RUFY3, RYK, S1PR1, SAG, SAMD14, SBF2, SCARB1, SCARB2, SCLT1, SCN2A, SCN8A, SCN9A, SCRG1, SCRIB, SDC3, SDCBP, SDCCAG8, SDK1, SEMA3B, SEMA3D, SEMA3E, SEMA4A, SEMA4C, SEMA6D, SEPTIN11, SEPTIN3, SEPTIN4, SEPTIN6, SEPTIN7, SEPTIN8, SERPINI1, SETX, SEZ6, SEZ6L, SEZ6L2, SFPQ, SFRP2, SGK1, SH3BP1, SH3GL2, SH3KBP1, SHANK1, SHANK2, SHC1, SHC3, SHTN1, SIN3A, SIPA1L1, SKI, SLC12A5, SLC17A6, SLC17A8, SLC1A1, SLC1A2, SLC1A3, SLC25A27, SLC26A2, SLC26A6, SLC30A3, SLC31A1, SLC38A2, SLC39A14, SLC4A7, SLC4A8, SLC6A1, SLC6A6, SLC8A1, SLC8A2, SLC8A3, SLC9A6, SLC9B2, SLIT1, SLITRK1, SLITRK2, SLITRK3, SLITRK4, SLITRK6, SMO, SNAP25, SNAPIN, SNCAIP, SNCG, SNPH, SNTG1, SNX10, SORBS2, SORCS2, SORT1, SOX11, SOX3, SOX9, SPATA6L, SPATC1L, SPEF2, SPG7, SPP1, SPRY4, SPTAN1, SPTBN1, SPTBN2, SPTBN4, SRCIN1, SRF, SRI, SRR, SS18L1, SS18L2, SSH1, SSX2IP, STK24, STK26, STK3, STMN1, STMN2, STMN3, STMN4, STRBP, STRN, STRN3, STRN4, STX1A, STX1B, STX2, STXBP1, STYXL1, SUFU, SV2A, SVBP, SVIL, SYBU, SYN1, SYNJ1, SYNJ2, SYNPR, SYP, SYT1, SYT11, SYT13, SYT2, SYT3, SYT4, SYT5, SYT7, TAC1, TANC1, TBC1D10A, TBC1D24, TCHP, TCTN1, TCTN2, TCTN3, TEDC2, TENM1, TENM3, TERF2, TGFB1, TGFB2, TGFB3, TGFBR1, THOC2, TIMP2, TJP1, TLN1, TLN2, TLR4, TLX3, TMC1, TMC2, TMEFF1, TMEFF2, TMEM107, TMEM108, TMEM138, TMEM266, TMEM98, TMOD2, TNC, TNFRSF12A, TNIK, TOGARAM1, TOP2B, TOPORS, TOX, TP53, TPM1, TPRN, TPX2, TRIM11, TRIM3, TRIM32, TRIM46, TRIM67, TRIM9, TRIO, TRIOBP, TRIP11, TTBK1, TTBK2, TTL, TTLL1, TTLL4, TTLL5, TTLL7, TTYH1, TUB, TUBA1A, TUBB, TUBB2B, TUBB3, TUBB4A, TUBB4B, TUBD1, TUBG1, TULP3, TWF2, TXN2, UBE2Q1, UBE3A, UBXN1, UCHL1, UFL1, UGT8, UHMK1, ULK2, UNC119B, UNC13A, UNC13B, UNC5A, UNC5B, UNC5D, UNC80, USP21, USP8, UTRN, VAMP2, VASH2, VASP, VAV3, VCAM1, VCAN, VIM, VPS13A, VPS16, VSTM2L, VTI1B, WASF2, WASF3, WDR47, WDR5, WEE1, WHAMM, WNT3, WNT5A, WNT7A, WNT7B, WRAP73, WTIP, WWC1, WWTR1, XRN1, YWHAE, YWHAG, YWHAH, ZNF365, ZNF385A, ZNF536, ZSWIM8

Column: 13041_2022_940_MOESM11_ESM.xlsx-cytoskeleton-Unnamed_1; 13041_2022_940_MOESM9_ESM.xlsx-Regulated_Neuron_x_NPC_AMIGO-Genes
Genes (1134): ABCA7, ABCC8, ABHD12, ABHD17A, ABHD17B, ABHD2, ABI1, ABLIM3, ACSL4, ACTA2, ACTB, ACTC1, ACTL6B, ACTN4, ACTR1A, ADA, ADAM22, ADCY2, ADCY5, ADCY6, ADCY9, ADCYAP1, ADGRB3, ADGRF1, ADGRG1, ADGRL1, ADGRL2, AHCY, AHI1, AIF1L, AJUBA, AK1, AK2, AK8, AKAP9, AKIRIN1, AKR1B1, ALCAM, ALS2, AMFR, ANK2, ANKMY2, ANKRD1, ANKS1B, ANKS3, ANKS6, ANLN, ANO6, ANOS1, ANTXR1, ANXA3, AP3D1, AP3M1, AP3M2, AP3S2, APBA1, APBB1, APC, APOE, APPL1, AQP11, AQP4, ARAP3, ARF1, ARF4, ARF6, ARHGAP24, ARHGAP33, ARHGAP4, ARHGAP44, ARHGEF4, ARL13B, ARL2BP, ARL6, ARL8A, ARL8B, ARMC2, ARPC4, ARSB, ASCL1, ASPM, ATAT1, ATCAY, ATF4, ATG14, ATG3, ATL1, ATP1A2, ATP1A3, ATP1B1, ATP1B2, ATP1B3, ATP2B1, ATP6V0D1, ATP6V1A, ATP6V1B2, ATP6V1D, ATP6V1E1, ATP8A2, ATXN10, ATXN1L, AURKA, AUTS2, B4GALT1, BAG3, BAIAP2, BASP1, BBIP1, BBOF1, BCAR1, BCAS3, BCL11A, BCL11B, BDNF, BICDL1, BLOC1S1, BLOC1S4, BLOC1S6, BLVRB, BMERB1, BMPR1A, BOC, BRINP1, BRINP2, BRK1, BRSK1, BRSK2, BSG, BSN, C1QL1, CA2, CABP4, CACNA1A, CACNA1B, CACNA1C, CACYBP, CAD, CADM2, CALB2, CALM1, CALM3, CAMK2A, CAMK2B, CAMK2N1, CAMSAP2, CAMSAP3, CAPN2, CAPRIN2, CAPZB, CARM1, CARMIL1, CARMIL2, CASC3, CASK, CATSPER2, CAV1, CCDC181, CCDC28B, CCDC40, CCDC66, CCDC88A, CCSAP, CD200, CD22, CD36, CD44, CDC14A, CDC20, CDC42, CDC42BPA, CDC42EP1, CDC42EP3, CDC42EP4, CDC50A, CDH11, CDH2, CDH4, CDH8, CDHR1, CDHR3, CDK1, CDK16, CDK20, CDK5R1, CDK5R2, CDK5RAP2, CDKL5, CECR2, CELSR2, CENPF, CEP128, CEP135, CEP152, CEP164, CEP170, CEP19, CEP250, CEP290, CEP295NL, CEP350, CEP41, CEP63, CEP70, CEP78, CEP83, CERS2, CETN3, CFAP20, CFAP251, CFAP36, CFAP43, CFAP44, CFAP69, CFAP70, CFL1, CHL1, CHRM3, CHRNA4, CHRNA5, CHRNB1, CHRNB2, CIB1, CILK1, CIMAP3, CLASP2, CLIC4, CLIP1, CLSTN2, CLSTN3, CLTB, CLU, CNGA3, CNGB1, CNIH2, CNN3, CNNM4, CNP, CNR1, CNTN1, CNTN3, CNTN4, CNTNAP2, CNTNAP4, CNTRL, COL3A1, COPG2, CORO1A, CORO1B, CPEB3, CPEB4, CPLANE1, CPLX1, CPLX2, CPNE5, CRABP2, CREB3L2, CRH, CRIPT, CRKL, CRMP1, CRTC1, CSMD3, CSNK2B, CSPG4, CSPG5, CST3, CTDSP1, CTNNA2, CTNNA3, CTNNB1, CTSV, CUL7, CUX2, CXADR, CXCR4, CYGB, CYLD, DAB2IP, DBN1, DCLK1, DCTN1, DCTN3, DCX, DDR1, DENND5A, DGKI, DGUOK, DHFR, DHX36, DICER1, DLG1, DLG2, DLG4, DMD, DMTN, DNAAF1, DNAAF11, DNAAF4, DNAAF5, DNAH11, DNAH2, DNAI4, DNAJB1, DNALI1, DNER, DNM1, DNM3, DOC2A, DOCK4, DOCK7, DOCK8, DOK4, DOK6, DPYSL2, DPYSL3, DPYSL4, DRAXIN, DRC2, DRC4, DRC9, DSCAM, DST, DTNBP1, DTX1, DVL2, DYNC1H1, DYNC1I1, DYNC1I2, DYNC2I1, DYNC2I2, DYNLL1, DYNLL2, DYNLRB1, DYNLT1, DZIP1, E2F4, EDNRB, EEA1, EEF1A1, EEF1A2, EFCAB7, EFNA4, EFNA5, EFNB1, EFNB2, EGFR, EGR2, EHD3, EIF2AK4, EIF4A3, EIF4E, EIF4G2, ELAVL4, ELFN1, ELOVL5, EMB, EMP1, EMP2, EMP3, ENAH, ENC1, ENKUR, ENO2, ENPP2, ENTR1, EPB41L3, EPB41L5, EPHA10, EPHA2, EPHA4, EPHA5, EPHA6, EPHA7, EPHB1, EPHB3, EPS8L2, ERBB2, ERCC6, EVC, EVI5L, EVL, EXOC7, EXOC8, EXT1, EYS, EZH2, FABP7, FAM107A, FAM161A, FAM161B, FAM168B, FARP1, FAT1, FBXO2, FBXW8, FCHSD2, FEZ1, FGD3, FGF13, FGFR1, FHOD1, FIG4, FKBP1B, FLNA, FLNB, FLRT3, FMN2, FMR1, FN1, FNBP1L, FOS, FOXO3, FOXO6, FRMD4B, FRY, FRYL, FSCN1, FSCN3, FUT9, FUZ, FYN, FZD1, FZD3, FZD9, G3BP1, GABARAP, GABARAPL1, GABBR1, GABBR2, GABRA2, GABRA3, GABRB1, GABRB3, GABRG2, GAD1, GAD2, GAK, GAP43, GBX2, GDI1, GDPD2, GFAP, GFRA1, GIGYF2, GJA1, GLE1, GLI2, GLI3, GLRA2, GLRX3, GLUL, GNAI2, GNAO1, GNG3, GOLGA4, GOPC, GOT1, GOT2, GPC2, GPI, GPM6A, GPM6B, GPR161, GPR22, GPRIN1, GRB10, GRIA1, GRIA2, GRIA3, GRIA4, GRID2, GRIK2, GRIK3, GRIK5, GRIN1, GRIN2B, GRIN3A, GRIPAP1, GRK4, GRM1, GRM2, GRM3, GRN, GSK3A, GSTM3, HAUS2, HAUS4, HCFC1, HCN3, HDAC1, HDAC6, HECW1, HECW2, HERC1, HES1, HES4, HHIP, HIP1R, HNRNPR, HOMER1, HOMER3, HOOK3, HRAS, HSP90AA1, HSPB1, HTR2C, HYCC1, ID1, ID2, IDH2, IFIT5, IFT20, IFT38, IFT54, IFT74, IFT81, IGF1R, IL1RAPL1, IL6ST, ILK, IMPACT, INA, INPP5F, INPP5K, IQCE, IQGAP1, ISLR2, ITGA3, ITGA5, ITGB1, ITSN2, JADE1, JAM2, JAM3, JCAD, JHY, JPH4, JUN, KALRN, KANK1, KAT2A, KCNA4, KCNAB2, KCNB1, KCNB2, KCNC1, KCNC3, KCNC4, KCND2, KCNIP1, KCNIP3, KCNJ10, KIAA0319, KIDINS220, KIF18A, KIF1C, KIF20B, KIF21B, KIF24, KIF27, KIF2A, KIF3B, KIF4A, KIF5A, KIFAP3, KITLG, KLC1, KLF7, KLHL1, KLHL2, KLHL20, KLHL24, KREMEN1, L1CAM, LAMA1, LAMA5, LAMB2, LAMP1, LAPTM4B, LCA5, LDLR, LDLRAP1, LGI1, LGMN, LHFPL4, LHX1, LHX9, LIMK1, LIN28A, LLGL1, LRP2, LRP8, LRRC49, LRRC4C, LRRTM1, LST1, LYPLA2, LZTS3, MACIR, MACO1, MAF1, MAGEE1, MANF, MAP1A, MAP1B, MAP1LC3B, MAP2, MAP2K1, MAP4, MAP4K4, MAPK1, MAPK6, MAPK8IP2, MAPRE1, MAPT, MARK3, MAST1, MCRS1, MDK, MDM2, MECP2, MEF2C, MEGF10, MEGF8, METRN, MICAL3, MICALL1, MICALL2, MINK1, MLC1, MLF1, MOK, MOV10, MPDZ, MPP2, MPST, MT-ND1, MT-ND5, MTCL1, MTMR2, MTMR9, MTPN, MTSS1, MTSS2, MTTP, MUL1, MYADM, MYH9, MYLK, MYO15A, MYO1C, MYO1E, MYO1G, MYO5A, MYO6, NCAM1, NCDN, NCF1, NCK1, NCMAP, NDE1, NDEL1, NDFIP1, NDN, NDRG2, NDRG4, NECTIN2, NECTIN3, NEDD1, NEDD9, NEFL, NEFM, NEGR1, NEK1, NEK2, NEURL1, NEXMIF, NEXN, NFASC, NFIB, NGDN, NHERF1, NLGN1, NLGN4X, NME1, NMNAT2, NMU, NOTCH2, NOTCH3, NPHP3, NPTN, NPTX1, NQO1, NR4A2, NRCAM, NREP, NRG3, NRGN, NRN1, NRP1, NRSN1, NRSN2, NRXN3, NSF, NSG1, NSG2, NTNG1, NTNG2, NTRK2, NUBP2, NUDCD3, NUP85, ODF2, ODF2L, OFD1, OLFM1, ONECUT1, ONECUT2, OPHN1, OPN3, OPRL1, OPRM1, OSBPL3, OTX2, P2RX4, P3H1, P4HB, PACRG, PACSIN1, PACSIN2, PAK3, PAK4, PALLD, PALM, PALMD, PARD3, PARD6A, PARP6, PARVA, PCDH8, PCLO, PCM1, PCNT, PCSK1, PCSK2, PDCL, PDE6D, PDLIM7, PDPK1, PDPN, PDZD7, PEX19, PEX6, PHACTR4, PHAX, PI4K2A, PIK3R1, PIP5K1B, PITPNM3, PKD2, PKM, PLA2G3, PLCB4, PLCG1, PLEKHA1, PLK4, PLP1, PLPPR4, PLPPR5, PLXNA4, PLXNC1, PLXND1, PMP22, POPDC1, POU4F1, POU4F2, PPP1R9A, PPP1R9B, PPP2R1A, PPP3CA, PRCD, PREX1, PREX2, PRKACA, PRKACB, PRKAR1B, PRKAR2A, PRKAR2B, PRKCA, PRKCG, PRKN, PRMT1, PRNP, PROM1, PRRT2, PRSS12, PRTG, PSD, PSD2, PSMC2, PTBP2, PTCH1, PTK7, PTN, PTPN11, PTPN13, PTPN23, PTPRM, PTPRN, PTPRO, PTPRZ1, PXN, QDPR, QRICH2, RAB10, RAB11FIP2, RAB27B, RAB34, RAB35, RAB39B, RAB3A, RABL2B, RAC1, RAC3, RACK1, RANBP1, RAP1GAP, RAP1GAP2, RASGRF1, RBFOX2, RBFOX3, RBM3, RCC2, RERE, REST, RFX3, RGS12, RGS17, RGS2, RGS8, RHOA, RHOC, RHOG, RHOQ, RIC3, RILPL1, RIMS1, RIMS2, RNF10, RNF157, ROBO1, ROBO2, ROBO3, ROCK1, RP2, RPGR, RPL28, RPS3, RPS6, RRM1, RRN3, RSPH1, RSPH3, RTN4, RTN4IP1, RTN4RL2, RTTN, RUFY3, RYK, S1PR1, SAG, SAMD14, SBF2, SCARB1, SCARB2, SCLT1, SCN2A, SCN8A, SCN9A, SCRG1, SCRIB, SDC3, SDCBP, SDCCAG8, SDK1, SEMA3B, SEMA3D, SEMA3E, SEMA4A, SEMA4C, SEMA6D, SEPTIN11, SEPTIN3, SEPTIN4, SEPTIN6, SEPTIN7, SEPTIN8, SERPINI1, SETX, SEZ6, SEZ6L, SEZ6L2, SFPQ, SFRP2, SGK1, SH3BP1, SH3GL2, SH3KBP1, SHANK1, SHANK2, SHC1, SHC3, SHTN1, SIN3A, SIPA1L1, SKI, SLC12A5, SLC17A6, SLC17A8, SLC1A1, SLC1A2, SLC1A3, SLC25A27, SLC26A2, SLC26A6, SLC30A3, SLC31A1, SLC38A2, SLC39A14, SLC4A7, SLC4A8, SLC6A1, SLC6A6, SLC8A1, SLC8A2, SLC8A3, SLC9A6, SLC9B2, SLIT1, SLITRK1, SLITRK2, SLITRK3, SLITRK4, SLITRK6, SMO, SNAP25, SNAPIN, SNCAIP, SNCG, SNPH, SNTG1, SNX10, SORBS2, SORCS2, SORT1, SOX11, SOX3, SOX9, SPATA6L, SPATC1L, SPEF2, SPG7, SPP1, SPRY4, SPTAN1, SPTBN1, SPTBN2, SPTBN4, SRCIN1, SRF, SRI, SRR, SS18L1, SS18L2, SSH1, SSX2IP, STK24, STK26, STK3, STMN1, STMN2, STMN3, STMN4, STRBP, STRN, STRN3, STRN4, STX1A, STX1B, STX2, STXBP1, STYXL1, SUFU, SV2A, SVBP, SVIL, SYBU, SYN1, SYNJ1, SYNJ2, SYNPR, SYP, SYT1, SYT11, SYT13, SYT2, SYT3, SYT4, SYT5, SYT7, TAC1, TANC1, TBC1D10A, TBC1D24, TBC1D7, TCHP, TCTN1, TCTN2, TCTN3, TEDC2, TENM1, TENM3, TERF2, TGFB2, TGFB3, TGFBR1, THOC2, TIMP2, TJP1, TLN1, TLN2, TLR4, TLX3, TMC1, TMC2, TMEFF1, TMEFF2, TMEM107, TMEM108, TMEM138, TMEM266, TMEM98, TMOD2, TNC, TNFRSF12A, TNIK, TOGARAM1, TOP2B, TOPORS, TOX, TP53, TPM1, TPRN, TPX2, TRIM11, TRIM3, TRIM32, TRIM46, TRIM67, TRIM9, TRIO, TRIOBP, TRIP11, TTBK1, TTBK2, TTL, TTLL1, TTLL4, TTLL5, TTLL7, TTYH1, TUB, TUBA1A, TUBB, TUBB2B, TUBB3, TUBB4A, TUBB4B, TUBD1, TUBG1, TULP3, TWF2, TXN2, UBE2Q1, UBE3A, UBXN1, UCHL1, UFL1, UGT8, UHMK1, ULK2, UNC119B, UNC13A, UNC13B, UNC5A, UNC5B, UNC5D, UNC80, USP21, USP8, UTRN, VAMP2, VASH2, VASP, VAV3, VCAM1, VCAN, VIM, VPS13A, VPS16, VSTM2L, VTI1B, WASF2, WASF3, WDR47, WDR5, WEE1, WHAMM, WNT3, WNT5A, WNT7A, WNT7B, WRAP73, WTIP, WWC1, WWTR1, XRN1, YWHAE, YWHAG, YWHAH, ZNF365, ZNF385A, ZNF536, ZSWIM8
